Source: Rummagene, which extracts columns of genes from supplementary tables. Genes are given as human symbols even where the study used another organism, and not in the table's order.

Genes (10): MMP24, MMP15, MMP27, MMP17, MMP28, MMP12, MMP23B, MMP16, MMP26, MMP20
Column: fonc-13-1325095.nxml-Table_1-MMP

Genes (8): MMP7, MMP2, MMP8, MMP13, MMP14, MMP10, MMP3, MMP9
Column: fonc-13-1325095.nxml-Table_2-MMP

Paper: PMC10824561
